Source: Rummagene, which extracts columns of genes from supplementary tables. Genes are given as human symbols even where the study used another organism, and not in the table's order.

Genes (82): CLCN5 TPCN1 CLCN6 LAPTM5 SLC7A14 SLC15A4 MCOLN3 SLC30A2 SLC35F6 ATP8A1 PGAP6 SLC36A1 MCOLN2 SLC38A9 ATP13A2 TM9SF1 ABCA2 OSTM1 CLCN7 ATP6V0C SLC29A3 TPCN2 SCARB2 ATP11B MFSD12 ATP11C TMEM150C SLC44A2 CDC50A TMEM74 IFITM3 ATP6AP2 SPNS1 SLC3A2 TM6SF1 SLC12A4 TMEM63A SLC39A8 SLC30A3 SCARB1 TRPM2 LAPTM4A ABCB9 TMEM165 ABCD1 NPC1 MAGT1 TMEM106B TMEM175 SLC15A3 ATP6V0A1 SLC17A5 OCA2 TMEM192 LMBRD1 SLC2A8 SLC66A1 SLC7A5 ATP6V0A2 CTNS SLC30A4 STARD3 SIDT2 ATP11A SLC2A6 ATP6V0A4 MMD SLC11A2 MCOLN1 SLC48A1 NPC1L1 SLC26A11 SLC49A4 ABCA5 ABCA13 LAPTM4B TCIRG1 TMEM179B ABCC10 MFSD8 CFTR ABCD4
Column: pwac034_suppl_supplementary_table.xlsx-GLB-luc-Gene_name
Caption: identified 12 genes that increased GLB1c-Luc activity by more than 2-fold (Fig. S1C and **Table S1**)  Click here for additional data file

Paper: PMC10246716
